Source: Rummagene, which extracts columns of genes from supplementary tables. Genes are given as human symbols even where the study used another organism, and not in the table's order.

Genes (14): SLC26A5, WDR3, LMO7, ABCC10, MPZL2, ABLIM3, CCDC17, LOXHD1, SLC4A11, KLHDC7B, TMPRSS3, SYNJ2, TBC1D24, TMPRSS9
Column: 42003_2021_Article_2224.nxml--Gene
Caption: 10, MAF < 0.5% or homozygous state (N = 6, MAF < 10.0%) (Table **2**)  Association of sequence variants with ARHIFBF1*SYNJ2SLC26A5TBC1D24[PHLDB1]KLHDC7B[FLJ46066]FSCN2*ABLIM3CCDC17LMO7TMPRSS9SLC4A11TBX2*TMPRSS3LOXHD1ABCC10SH2D4B*C10orf90*WDR3MPZL2

Paper: PMC8190123
